Paper: PMC6201815
Source: Rummagene, which extracts columns of genes from supplementary tables. Genes are given as human symbols even where the study used another organism, and not in the table's order.

Column: mmc2.xlsx-S5P_vs_Ctrl-Gene_name
Caption: contained Pol II subunits, transcription factors, histones, chromatin-associated proteins, RNA-binding proteins, and RNA-processing factors (**Table S1**)  Table S1. mNET-MS Data; Related to Figure 1Datasets containing enriched proteins identified in two replicates of IPs with antibodies to S2P, S5P and T4P CTD. Proteins are ranked according to fold change (FC) relative to mock IP
Genes (250): NCBP1 RPL34 UBB CCDC86 RPS9 YBX1 SMU1 CAAP1 H2AC21 LMNA RPS27 CHERP RBMX2 JUP SF3B2 MAGOHB SRSF10 SMARCC2 SNRPD2 H3C1 RPL6 MTA2 PPIG DDX27 GRN BAZ1B RPL3 KRT17 H4C14 FTSJ3 SNRPF SART1 H4C4 H2AC13 SF3A1 DHX16 SNW1 SF3B3 TRA2B H2BC12 H4C15 H4C12 RBMX RPRD1B HSPA8 RBM8A POLR2J NKAP HNRNPU GTPBP4 NOP56 PPIL3 SNRNP200 SNRPD1 AQR H1-10 SNRPA1 CWC25 AKAP17A PHIP IK PPIE SNIP1 EBNA1BP2 DDX50 ILF2 RPL28 H4C5 DDX41 KRT3 SCAF11 RPL4 DHX8 H3C4 ERH H2BC5 RPS2 POLR2D U2AF2 H2AC11 BUD31 BRIX1 NVL RPLP2 POLR2E SCAF4 EIF6 H3C8 RALY POLR2L H4C16 PHF3 CCDC12 RPL8 PES1 HSPA9 XAB2 POLR2C RSL1D1 SRRM1 POLR2I H4C13 RPL12 RPL14 LMNB1 SUPT6H POLR2F ISY1 DDX39A H4C6 HNRNPUL2 DDB1 CRNKL1 CWC27 SNRNP70 H3C12 SYF2 SRSF3 SUPT5H H4C1 U2SURP NOP2 H4C2 H4C3 PLRG1 SRSF6 HP1BP3 H2AC4 RPS6 SNRPB EIF4A3 MAGOH SRRM2 RPS11 KRT34 CUL4A SMARCA4 RPL27 SF3B5 TRA2A H4C11 H4C9 PRPF4 BAZ2A H2AC8 POLR2B SNRNP40 RPL13A RPL19 MACROH2A1 C1orf35 PGAM5 RNPS1 RBBP4 RPL23A PRCC NACA H3C7 RBBP7 RPS13 RBM22 APOBEC3B CHTOP SLU7 DHX15 RPL5 GPKOW BCAS2 H2AC20 PAK1IP1 H2AC16 MFAP1 HBA1 PRP4K NFIC CDC40 RBM25 SRSF7 CWC22 H3C6 RPL11 SF3B4 PPIL1 RPRD1A H3C3 RPL7 RPS27A SCAF1 KIN ZCCHC17 SNRPB2 RBMXL1 POLR2G SF3B6 DDX21 GNL2 DCD SNRPD3 RPL7A H2AZ1 FBL CWC15 SNU13 H4C8 SF3A3 H1-5 H3C2 BCLAF1 LUC7L CACTIN GNL3 THRAP3 RBBP6 H2AC15 RPS8 POLR2H PRPF8 PPIL2 CTR9 H2AC17 CHD2 SF3B1 RBBP5 ESS2 PHRF1 HSPA5 APOH H3C11 SMARCA5 RPRD2 DDX18 CDC5L RPL10A SRSF9 SUPT16H H3C10 LUC7L3 PRPF19 PCBP1 PPIL4 EFTUD2 KMT2D CLK4 BUD13 DYNLL1 SURF6 RPL30 RPL24 SON PRPF3

Column: mmc2.xlsx-S2P_vs_Ctrl-Gene_name
Genes (122): POLR2C CHTOP H3C3 NACA H4C3 MACROH2A1 RPL3 RPL27A RSL1D1 RPLP2 CRNKL1 RBBP4 H3C8 RALY RPL23 RPL18 SUPT5H EBNA1BP2 H4C13 H3C10 GTPBP4 BCLAF1 H2AC11 SRSF10 POLR2L H3C12 POLR2D MAGOHB RPL24 KRT6A SUPT6H SF3B1 H4C15 RPS27 LMNA PHRF1 POLR2E DCD SCAF1 SMARCC2 TTF2 H3C6 H4C8 RPRD2 H3C2 RPRD1B RPL23A GRN HSPA8 RPL9 SUPT16H PRPF8 RPL4 SMARCA5 POLR2G KRT17 SRSF7 H3C7 RPL30 RNPS1 SRSF9 EIF4A3 H1-5 PKM SF3B2 DDX54 H4C12 TRA2B BRIX1 H4C6 SRRM2 SNU13 RPL5 RPL6 EFTUD2 RPL12 HBA1 H4C5 TRA2A H4C4 PUM3 NOP53 MUC16 RBMX H3C1 RPL11 H4C14 RPL8 H3C11 MAGOH KRT3 H4C9 RPL14 MTA2 GNL3 RPRD1A SNRNP200 RPL19 H2AC20 POLR2B H2AC21 RPS8 DDB1 DDX21 POLR2I SCAF11 THRAP3 CDC40 H2AZ1 H3C4 KRT75 POLR2H HSPA5 H4C11 FBL YBX1 RPL7A UBB H4C2 H4C1 H4C16 RPS6

Column: mmc2.xlsx-T4P_vs_Ctrl-Gene_name
Genes (58): NACA MACROH2A1 H1-2 RPS6 H4C11 POLR2F H4C3 H4C13 DHX9 POLR2B ACTL6A RPL14 NOP2 ACTB NSA2 NVL RPL21 MTA2 H2AC13 H4C8 SCAF11 RPL6 PHIP RPRD2 SART1 H4C16 H4C14 H4C12 RPL26 H4C5 NOC3L PHRF1 H4C2 H4C1 RPL8 MFAP1 SUPT6H H2BC12 GNL3 PKM PRPF8 H3-7 DHX15 POLR2E NIFK PHF3 UBB POLR2C GTPBP4 POLR2J H4C9 H4C15 RPS9 BCLAF1 RPL18A RPL10A H4C6 H4C4
